Paper: PMC4451638
Source: Rummagene, which extracts columns of genes from supplementary tables. Genes are given as human symbols even where the study used another organism, and not in the table's order.

Column: fcimb-05-00048.pdf-2-ACLY
Genes (19): ALDOA, ANXA1, ARPC4, ATP5PO, CAPZB, CCT6A, COPG1, DDX3X, DHX30, EEF1B2, EEF1G, EEF2, HYOU1, IMMT, MYH9, MYO1C, PSMD2, SLIRP, TRIM28

Column: Table1.DOCX-0-Protein
Caption: Interestingly, more common host proteins were associated with LCVs and SnCVs (134 proteins, Table **S1**)  Click here for additional data file
Genes (97): ACTN4, AIFM1, ALCAM, ALOX5AP, ANXA1, ARPC1B, ARPC2, ASAH1, ATP1A1, ATP2A2, ATP5F1A, ATP6V1A, B2M, BCAP31, BRI3BP, BSG, C1QBP, CALR, CAT, CD14, CD44, CD63, CD74, CDK1, CDK5RAP3, COPA, CORO7, CTSZ, EHD1, ERAP1, FDFT1, GBA1, GRAP, HM13, INPP5D, ITGA4, KHSRP, KTN1, LAMP1, LBR, LMAN1, LMAN2, LMNB1, LYN, MARCKSL1, MYH9, MYOF, NCEH1, NUMA1, OSBPL8, P4HB, PDCD6, PHB2, PPP2R1A, PPT1, PRDX1, PTGES2, PTPN6, PTPRC, RAB10, RAB11A, RAB14, RAB18, RAB1A, RAB1B, RAB21, RAB2A, RAB2B, RAB31, RAB32, RAB5A, RAB5C, RAB6A, RAB7A, RAB8A, RBP2, RCC1, RTN4, SAR1A, SCAMP3, SCP2, SNX2, SNX5, STAT1, STMN1, STX4, TAP1, TFRC, TRAP1, TYROBP, UBA1, VAMP3, VAMP7, VAMP8, VAPA, VDAC1, ZMPSTE24

Column: Table1.DOCX-1-Protein
Caption: Interestingly, more common host proteins were associated with LCVs and SnCVs (134 proteins, Table **S1**)  Click here for additional data file
Genes (111): ACLY, ACTN1, ADAR, AIMP1, ALDOA, ANXA1, AP2A1, AP2B1, ARF4, ARPC4, ATP5PD, ATP5PO, B3GALT4, BAG2, BCAP31, BOP1, CAPZB, CCT6A, CDC5L, COPA, COPG1, CUL4A, DDX1, DDX17, DDX23, DDX3X, DDX56, DHX30, DUT, EEF1B2, EEF1G, EEF2, EHD4, ELAVL1, ESYT1, FAS, FLNA, FXR1, G3BP2, GCN1, HDAC2, HNRNPD, HNRNPL, HYOU1, IMMT, IPO7, LDHA, LMNB2, LMO7, MGST1, MYH10, MYH9, MYO1C, NHP2, NOL11, NOLC1, NUP35, P4HB, PCNA, PDIA3, PDIA6, PPP1CA, PRDX3, PSMD1, PSMD2, PTBP1, PUF60, RAB10, RAB14, RAB2A, RAB5C, RAB7A, RALA, RAP1B, RBM14, RBM3, RCC1, RFC4, RFC5, RPN2, RPS19BP1, RRP1, RRP1B, RTCB, SAFB, SAP18, SAR1A, SF3A3, SLIRP, SMC1A, SMC3, SNRPA, SPTBN1, SRP14, SRP72, SRPRA, SYMPK, SYNE1, TBL3, TFRC, THOC1, TMED9, TMOD3, TNPO1, TOP2B, TPM3, TRAP1, TRIM28, UBA1, VAPA, WDR43

Column: Table1.DOCX-2-Accession_UniProtAC_human
Caption: Interestingly, more common host proteins were associated with LCVs and SnCVs (134 proteins, Table **S1**)  Click here for additional data file
Genes (52): ACLY, ACTN1, ALDOA, ANXA1, AP2A1, ARPC4, ATP5PO, BAG2, BCAP31, CAPZB, CCT6A, COPA, COPG1, DDX3X, DHX30, EEF1B2, EEF1G, EEF2, EHD4, HYOU1, IMMT, LMNB2, MYH10, MYH9, MYO1C, P4HB, PCNA, PDIA3, PDIA6, PRDX3, PSMD2, RAB10, RAB14, RAB2A, RAB5C, RAB7A, RAP1B, RPN2, RRP1, SAR1A, SLIRP, SMC1A, SMC3, SRP72, SRPRA, TFRC, TMED9, TOP2B, TRAP1, TRIM28, UBA1, VAPA

Column: Table1.DOCX-3-Accession_UniProtAC_human
Caption: Interestingly, more common host proteins were associated with LCVs and SnCVs (134 proteins, Table **S1**)  Click here for additional data file
Genes (34): ACLY, ALDOA, ANXA1, ARPC4, ATP5PO, CAPZB, CCT6A, COPG1, DDX3X, DHX30, EEF1B2, EEF1G, EEF2, HYOU1, IMMT, MYH9, MYO1C, P4HB, PDIA3, PDIA6, PRDX3, PSMD2, RAB10, RAB14, RAB2A, RAB5C, RAB7A, RAP1B, RPN2, SLIRP, TFRC, TRAP1, TRIM28, UBA1
